Paper: PMC8790231
Gene lists read by software from the paper's tables and supplementary files (Rummagene). Names were converted to human gene symbols, whatever the organism studied; row order is not kept.

Column: DataSheet1.docx-0-Gene_symbols
Caption: Click here for additional data file
Genes (60): A1BG ACTN1 AKAP1 APOA1 BEX3 CAPZA2 CD9 CHID1 CTSA DAPP1 DGKK DOCK4 EHD1 F2RL2 FGB GATA2 GNA13 GNAT3 GNG12 GNGT1 GTPBP2 H3C12 H3C7 HBG2 IFNA10 IFNA5 IRF2 ITPR1 KIF13B KIF1C KIF26A KIF3C KIFC1 LAT LYN MAPK14 MLH3 NAP1L1 P2RY1 PDPN PIK3CA PIP4K2A PRDX6 PRKCA PROS1 PTPN6 RACGAP1 RARRES2 RHOG SELP SH2B2 SPARC SYTL4 TGFB3 TMX3 TSC22D1 TUBA4A TUBB4A VCL WDR1

Column: DataSheet1.docx-0-Gene_symbols_1
Caption: Click here for additional data file
Genes (60): A2M ACTN2 AKAP10 APOH BRPF3 CAPZB CDC37L1 CLEC1B CTSW DGKA DGKQ DOCK5 EHD2 F2RL3 FGG GATA3 GNA14 GNB1 GNG13 GNGT2 H2AC6 H3C13 H3C8 HDAC1 IFNA13 IFNA6 ISLR ITPR2 KIF15 KIF20A KIF26B KIF4A KIFC2 LCK MAFF MAPK3 MMD NFE2 P2RY12 PECAM1 PIK3CB PLA2G4A PRKACA PRKCB PRUNE1 QSOX1 RAD51B RASGRP1 RNF11 SERPINA1 SH2B3 SPP2 TAGLN2 THBS1 TNFSF4 TTN TUBA4B TUBB4B VEGFA WEE1

Column: DataSheet1.docx-0-Gene_symbols_2
Caption: Click here for additional data file
Genes (60): AAMP ACTN4 AKT1 APOOL CABLES1 CARMIL1 CDC42 CLEC3B CTTN DGKB DGKZ DOCK6 EHD3 F5 FHL1 GATA4 GNA15 GNB2 GNG2 GP1BA H2BC21 H3C14 HABP4 HDAC2 IFNA14 IFNA7 ITGA2B ITPR3 KIF16B KIF20B KIF27 KIF4B KLC1 LCP2 MAFG MAX MMRN1 NHLRC2 PCDH7 PF4 PIK3CG PLCG2 PRKACB PRKCD PSAP RAB27B RAD51C RASGRP2 RSU1 SERPINA3 SHC1 SRC TAX1BP3 THPO TOR4A TUBA1A TUBA8 TUBB6 VEGFB WIPF1

Column: DataSheet1.docx-0-Gene_symbols_3
Caption: Click here for additional data file
Genes (60): ABCC4 ADRA2A ALB APP CABLES2 CBX5 CDK2 CLU CXCL5 DGKD DOCK1 DOCK7 EIF2AK1 F8 FLNA GATA5 GNAI1 GNB3 GNG3 GP1BB H3-3A H3C15 HBA1 HGF IFNA16 IFNA8 ITGB3 JAK2 KIF18A KIF21A KIF2A KIF5A KLC2 LEFTY2 MAFK MFAP3L MPIG6B NRGN PCYOX1L PF4V1 PIK3R1 PLEK PRKACG PRKCE PTGS1 RAB31 RAF1 RBSN RUFY1 SERPINA4 SIN3A SRGN TBXA2R TIMP1 TP53 TUBA1B TUBAL3 TUBB8 VEGFC YPEL5

Column: DataSheet1.docx-0-Gene_symbols_4
Caption: Click here for additional data file
Genes (60): ABHD12 ADRA2B ALDOA ARRB1 CALM1 CCL5 CDK5 COL1A1 CYB5R1 DGKE DOCK10 DOCK8 ENDOD1 FAM3C FN1 GATA6 GNAI2 GNB4 GNG4 GP5 H3-3B H3C2 HBB HMG20B IFNA17 IFNB1 ITGB5 JMJD1C KIF18B KIF21B KIF2B KIF5B KLC3 LEPROT MAGED2 MFN1 MPL ODC1 PDGFA PFN1 PIK3R2 PLG PRKAR1A PRKCG PTK2 RAB5A RAP1A RCOR1 RYBP SERPINE1 SNCA STX4 TEX264 TIMP3 TPM1 TUBA1C TUBB1 TUBB8B VEGFD YWHAZ

Column: DataSheet1.docx-0-Gene_symbols_5
Caption: Click here for additional data file
Genes (60): ABHD6 ADRA2C ANXA5 ARRB2 CALU CD109 CENPE COL1A2 CYRIB DGKG DOCK11 DOCK9 F13A1 FCER1G FYN GLA GNAI3 GNB5 GNG5 GP6 H3C1 H3C3 HBD HRG IFNA2 IGF1 ITIH3 KDM1A KIF19 KIF22 KIF2C KIF6 KLC4 LGALS3BP MANF MFN2 MPP1 OLA1 PDGFB PGRMC1 PIK3R3 PPBP PRKAR1B PRKCH PTPN1 RABGAP1L RAP1B RGS10 SCCPDH SERPINF2 SNN STXBP2 TF TLN1 TRPC3 TUBA3C TUBB2A VAV1 VPS45 ZFPM1

Column: DataSheet1.docx-0-Gene_symbols_6
Caption: Click here for additional data file
Genes (60): ABL1 AHSG APBB1IP ASAH1 CAP1 CD36 CFD CRK DAGLA DGKH DOCK2 ECM1 F2 FERMT3 GAS6 GNA11 GNAQ GNG10 GNG7 GP9 H3C10 H3C4 HBE1 HSPA5 IFNA21 IGF2 ITIH4 KIF11 KIF1A KIF23 KIF3A KIF9 KNG1 LHFPL2 MAP3K7CL MGLL MYB ORM1 PDLIM1 PHACTR2 PIK3R5 PPIA PRKAR2A PRKCQ PTPN11 RAC1 RAPGEF3 RHOA SCG3 SERPING1 SOD1 STXBP3 TGFB1 TMEM140 TRPC6 TUBA3D TUBB2B VAV2 VTI1B ZFPM2

Column: DataSheet1.docx-0-Gene_symbols_7
Caption: Click here for additional data file
Genes (60): ACTB AK3 APLP2 BCAR1 CAPZA1 CD63 CFL1 CSK DAGLB DGKI DOCK3 EGF F2R FGA GATA1 GNA12 GNAS GNG11 GNG8 GRB2 H3C11 H3C6 HBG1 IFNA1 IFNA4 IRF1 ITPK1 KIF12 KIF1B KIF25 KIF3B KIFAP3 LAMP2 LY6G6F MAPK1 MICAL1 MYLK ORM2 PDPK1 PHF21A PIK3R6 PPM1A PRKAR2B PRKCZ PTPN12 RAC2 RAPGEF4 RHOB SELENOP SH2B1 SOS1 SYK TGFB2 TMSB4X TRPC7 TUBA3E TUBB3 VAV3 VWF ZNF185

Column: DataSheet1.docx-1-Gene
Caption: Click here for additional data file
Genes (177): ABCC4 ABHD12 ABHD6 ACTN2 ADRA2A AHSG ALB APBB1IP APOA1 ARRB1 CABLES2 CALU CCL5 CD36 CDK2 CDK5 CENPE CFD CFL1 CLEC3B COL1A1 CSK CTSW CXCL5 CYRIB DAPP1 DGKB DGKI DOCK11 DOCK3 EGF EHD2 F13A1 F2 F5 F8 FERMT3 FGA FGB FGG FHL1 FN1 GATA3 GATA4 GATA5 GNA15 GNAI1 GNAS GNAT3 GNB4 GNG11 GNG12 GNG13 GNG2 GNG3 GNG4 GNG5 GNG8 GNGT1 H2BC21 H3-3A H3C1 H3C10 H3C11 H3C12 H3C13 H3C14 H3C4 H3C6 H3C7 H3C8 HBA1 HBB HBD HBG1 HBG2 HDAC2 HGF HRG IFNA10 IFNA4 IFNA8 IFNB1 IGF1 IRF1 ITGA2B ITIH3 ITPR1 ITPR3 KIF11 KIF12 KIF13B KIF15 KIF18A KIF18B KIF19 KIF1A KIF20A KIF20B KIF21A KIF22 KIF23 KIF26A KIF26B KIF2C KIF3C KIF4A KIF4B KIFC1 KIFC2 KLC2 KNG1 LCK LEFTY2 MANF MGLL MMD MMRN1 MYLK NFE2 ODC1 ORM1 ORM2 P2RY12 PECAM1 PFN1 PIK3R1 PIK3R2 PLG PPIA PRKAR2B PROS1 PTPN6 QSOX1 RAB27B RAC2 RACGAP1 RAPGEF3 RARRES2 RASGRP1 RGS10 RHOB SCG3 SELENOP SELP SERPINA4 SERPINE1 SERPING1 SH2B2 SNCA SRC SYTL4 TAGLN2 TIMP1 TIMP3 TNFSF4 TRPC6 TRPC7 TTN TUBA1B TUBA1C TUBA3C TUBA3D TUBA3E TUBA4A TUBA4B TUBAL3 TUBB3 TUBB4A TUBB4B TUBB8 TUBB8B VEGFA VEGFD VWF YWHAZ ZFPM2
